Source: Rummagene, which extracts columns of genes from supplementary tables. Genes are given as human symbols even where the study used another organism, and not in the table's order.

Genes (2059): H4C13 H2AC16 ELOVL3 PPM1K H4C5 CHMP2B UBA1 HDAC3 TSPYL1 ORC4 DHX15 DBN1 TDRD9 MORC4 YTHDF3 NUDT18 SKIC8 UBE2R2 CDC25B ETHE1 SULT1C2 ZBTB48 SP3 RIC8A CDK17 MAD1L1 PLCD4 DRC4 NEK4 KLF7 XRCC5 GSS BRIP1 ANXA2 HEXIM2 NCBP1 NFATC2 SIN3B APLF AHCYL2 SCLY TNIP1 DARS2 ZNF837 HNRNPM STAG1 RFPL3 RB1 DBNL RRAS2 RAC1 COTL1 MYF5 MTREX SLC7A5 PSMD8 SERPINB12 JUN ANKLE1 ARMC6 EIF3J CCM2 CLPB ISCA1 MRTO4 SNRPD1 CDK18 RPAIN CNOT12 DMD PFKL LYAR EFTUD2 XRCC6 ARL5B APPL1 SP140 H4C12 NEK6 IRAK1 RBMY1A1 POLD3 CHMP4A SBDS UPF3B ANKMY2 UEVLD PABPC4 WEE1 EDC3 ARPC5L RBFA THOC5 LSG1 SULT1B1 AMPD2 ELOVL7 GAR1 H4C2 MITF PDK4 GATA5 HK1 MVK H3C11 RPS8 CBX3 SLC39A10 PPP1CA CDK2 CNST PBRM1 ANAPC1 HYOU1 RAB6A C1orf35 EPHA6 H3C7 MAST1 NUFIP1 SNF8 HRG DBNDD1 RB1CC1 CALM2 CALML5 POLD4 SYAP1 POLR2I TBC1D10A ARF6 RAD1 PINX1 ZKSCAN4 ARRDC4 TFPT TNIK CDC27 PURA RPSA STAT3 TRIM7 SEC24B RBBP7 TNNC1 SENP5 TNPO3 POMT1 CDKL2 ETAA1 GLI1 ARID1A DYDC2 PDCD4 MYH10 USP8 KARS1 RSBN1L ABCC4 ZNF414 MSH6 LRRK1 PNKP RPL12 EMD SENP1 ERCC4 EPS8L1 GARS1 GLG1 GFPT2 CEBPB HDAC8 NSMCE2 ABCC11 FANCF CHEK2 NEK8 ABCC8 MAPK1 POLM SOD2 PKLR STK16 EIF5A RPL34 RCOR1 VRK2 LRSAM1 CDK12 TPT1 YBX3 DHX35 NLRP2 SIGMAR1 HSP90AB1 H1-1 PPP6R3 LSM7 MKI67 GATAD2B ZNF208 NUDT21 KLF3 SARNP TTI1 THG1L ADSS1 DMAP1 GAPVD1 HINT2 CLIC3 ARL4A PGM1 CAND1 CALML3 RAD17 DCLRE1A SNAI1 CHAF1B SEPHS2 NPM1 CACYBP PAXBP1 UPF3A RHBDL3 LDHB OSGEPL1 CYP2E1 LRRC25 PGRMC1 IPO5 USP50 HNRNPU CAPRIN1 SLTM PRKAR2B RPL26 NADK APOBEC3F TSPYL4 RBBP4 ACTR3 CDC73 PDAP1 PHF20L1 FBXO21 ERH CTCF FANCE PAFAH1B1 HEXIM1 PNKD HMGN3 FOXO3 USP20 SMARCA2 TOP3A TP53BP1 CASP7 HMGB2 GNL1 PPP1R2 NDC80 MARCKS RFC1 ESR1 COQ8B TDRD7 ABCC5 POLE2 RACGAP1 RAD51 USP39 FZR1 SF1 PLCL1 PML EXO1 CCNT2 RMI2 BHLHE40 CSNK2A1 AHCYL1 USP2 EDN2 RACK1 SENP3 UBE2B KRT10 RAB10 SYNE2 RBBP5 DUT MXI1 ZNF497 NAMPT MBD2 HNRNPA0 PSMA2 OSGEP SDHA PARP3 COP1 INO80E PDK1 SYNCRIP HSP90B1 GRWD1 GNL3L SULT4A1 EIF2B3 SMARCA5 FXR2 PRMT6 CACNA1B IPO13 H4C14 MYEF2 MAP7 ENSA PUS7 MED12L ZMYM2 H3C3 RAVER1 ZEB2 PDK3 SIN3A ARHGAP27 DSCC1 PTMS FGFR3 RPN2 PLCG1 SH3YL1 SERPINH1 RPL17 PRPF4 PKMYT1 DDX17 PGM2 PAICS TUBB1 GANAB PPP1R7 IP6K3 TRMT5 TAF9 MAP2K3 CNOT2 DHX36 GATA6 PLCL2 AKIRIN1 HAGH ERMP1 FOS TTI2 RPA1 BRMS1 HNRNPA2B1 LRRN1 HDGFL3 CDK10 ETFA ELOVL2 RPP25 USP21 NAA20 BLM SMC1A NEK7 MAP4K3 NAA35 WRNIP1 HABP4 CD7 TFEB RPL13 CDC20B RPS14 PHLPP2 DLST NAT16 GCSH TDRD6 DAXX JUND CAMK1 CDC20 EXOSC6 HMG20A UROS PHLPP1 ATAD2 CTAG2 MCRS1 TNFRSF6B RECQL4 PFDN1 CHD8 ETV1 TP73 PEA15 PSME3 UBTF JAK2 RAD51D SUMO2 IWS1 TLN1 PNMT OGFR BACC1 CHN1 TUBB ARL11 JAZF1 BMP2K TDRKH OGG1 DHFR S100A7 UGDH TFAM PARP1 SHFL FRAT2 ZMIZ2 SMU1 CAMK2G SDF2L1 OSBPL11 THOC6 APEX1 CSNK1G3 TOMM34 NAT10 VPS25 TFAP2C SNRPE STAT5A SRSF9 PSKH2 VAMP3 RPRD1B STX8 PIK3CG RPAP1 KMT2A ASNS UBXN1 RPS6KA5 TNIP3 GATA1 USP9X POLA2 NUP98 BAIAP2L1 IQCH XPO1 ARHGAP20 FUBP1 MMS19 RPS27L NCDN DNAJC11 GIGYF1 PIK3CB PLCH2 UTRN MRM2 ZNF827 FOXM1 RGS14 RRAGA LRATD2 CASK YTHDF1 PPM1G DDX21 MPHOSPH6 PARM1 PPM1F PRKDC PAX5 NAA15 ARRB1 CDKN2B PDS5B SNRNP40 RASGEF1C ADPRH TERF1 ALDH1A1 SEPTIN2 IDH1 RAD51B TBCD ABCC6 ARHGDIA TSPYL5 MCM6 STX6 PDK2 S100A8 ARID4A DLG4 WDR38 KCTD17 SND1 RARRES2 RPLP1 KLHDC4 MRPL34 CCNL1 ASPG PHF1 RBBP8 ATF7 PSMD10 TRAPPC4 MAPK14 CPPED1 PIM2 CSNK2B GMPS XRCC3 RTEL1 RIDA LRCH3 SETD1B PPP2CA CTTN AHR PIAS3 FLCN HIC1 TDRD3 MICA LPIN2 CCT2 OXCT1 CALML6 CEP85 MAP4 MAGEA4 ACTR3C POLH GLI2 CDC16 FOXH1 BARD1 GAS2L1 H4C9 MTF2 INO80 MAPKAPK5 PIK3C2A GET4 KLF9 NAGS GAMT KEAP1 ARHGAP35 PSMB8 PPP1R10 DHFR2 RFC3 VRK3 H3-4 ASF1B NUP107 MADD SHQ1 NFKB2 RNF20 NEFL EFCAB3 FLI1 RCC1 TRIM23 E2F3 TRIP13 TOPBP1 RABL2B NFAT5 THRAP3 YBX1 TARDBP SRSF11 CKAP4 CLASRP MAP3K4 LONP1 NUCLEOLIN RNF40 TUBB4A PSMB5 NR5A1 REEP5 GAP43 PDE1B H4C3 PNPO MORC3 RHBDL1 PCSK9 CPNE3 PSMB11 IFITM1 H4C6 CENPF VCP PRMT7 SLC7A7 SMARCC1 ABCB6 PSMB6 RPL26L1 POU5F1 NRIP1 CYFIP1 FERMT3 SLC25A36 DOLPP1 FAAP24 SENP6 ARID4B RPS18 HDAC4 PRP4K THOC1 ALDH2 ARPC2 SLF1 ADA TAF2 IQSEC3 DPYSL3 DUSP22 ABCB7 ZNF703 PEX5 NAP1L1 FANCI TFEC THEMIS2 PRDX6 PITX1 TRIM22 RAPGEF3 SMG6 OTUB1 MPND STOML2 PRPF38A WARS1 MAP4K2 SSB SMARCA4 ASH2L C19orf53 CDC23 THOC7 OLA1 TSPY1 ZBTB16 AR PLCB4 CDK13 YWHAE CERK RTF1 RUNX2 AKR7A3 POLR1A SMC5 SRRM2 TEN1 TSPYL2 ATG16L1 PES1 PPP6C NTRK1 SLX1A CHMP4C RHBDL2 HMG20B NOL3 HNRNPK HDAC2 NIPSNAP1 RGMA USF1 MASTL AIFM1 FKBP8 SEC61A2 ZMIZ1 MAX MDN1 RNF7 GAGE5 ATP5F1B ZGPAT TSPY8 PLOD1 ADSS2 VAMP5 IGF2BP1 TBX15 EHMT1 CCNE2 FHL1 PRIM2 EZH2 TAGLN TTBK2 EIF5B DNAJC3 SAP30 HDAC7 NBN KLF5 FANCA HSPA6 PRPSAP1 HMGN4 DNMT3A PARP4 STIP1 FANCB SUZ12 SWI5 ARL4D PYM1 RPS6 WFS1 RNF10 HELZ RAB29 POMT2 XBP1 MED12 DHX37 PLCE1 GREM1 LRRC59 ARL14 LGALS7 NACA KIAA1191 SNW1 FOXD2 ATXN2L TBC1D15 EIF4A2 FGFR4 ANGPT4 KDM4A RNF113A TRPC5 SEC16A DDB1 RPS6KA4 ISG15 DKC1 INO80B H3C12 AURKA KLF2 PHYKPL HMGN2 TRMT1 TCEAL7 YWHAQ BAZ2A DDX3Y RHPN2 RABIF KSR2 SNRNP70 CDK1 CTNNA1 TKT BRCA1 RAP1GDS1 HCLS1 TMPRSS13 TOR1AIP1 CDC37 GNL3 ESR2 RNASEH2A HMMR ATP6V1A ZNHIT3 EIF4A3 PCNA ALPL HNRNPD SHMT1 EIF3G PIK3C3 RBM15B MARK3 PHAX GSPT1 PRKD1 MCM3AP OPHN1 FOXO4 KDM4B ZGRF1 ARHGAP12 PLAT ATP1A1 PALB2 ANXA1 ARHGAP42 RHPN1 PGLS ALDOA ARHGAP15 POR SIRPD POLD1 CCNE1 NEK2 TAF15 RPL23 RPL36 PLCH1 EPHX2 GIGYF2 CTAG1A PSMD11 PPARG NAF1 TOP2B CTCFL DCLRE1B MED14 FOSL1 VAMP2 CARM1 GTF2A2 PFKP BCKDK PRPS2 H3C2 ACAT2 MLX FOXP4 PCBP1 CEP131 LIG4 KMT2B KDM6A ATP2B3 DHX40 DLAT GPATCH4 REV3L SMARCA1 OPA1 RPS27 PDS5A CIRBP KLF17 DDX46 YY2 ARPP21 POLL SIRT1 ASS1 PITRM1 PARL RPS19 CLSPN RAB35 CSE1L CMPK1 ANP32B RPS17 PCMT1 FKBP5 NONO SFPQ CTDP1 PHYHD1 PRKD2 TBX1 CREBBP JUNB HSPA4L TERF2IP RPN1 TUBB2B PRKCB NFKB1 PTGES3 ARRDC5 HMGB3 KPNB1 POT1 VIRMA ADK ERCC3 SNX22 RABL2A PRIM1 CCAR2 FOXN2 AKT1 KLF6 MLH1 HOXA7 LEO1 DDX3X SAP30L UBE2A ATG16L2 TERB1 ARHGEF18 NABP1 TMX1 PPP1CB RBM14 WDHD1 CSNK1D ARF5 TFAP4 RAD18 CHFR ATP5PB AHNAK PRMT1 SSRP1 HDGFL2 CHD5 DHX33 SETDB1 EDF1 WHR1 KDM1A PABPC1 TSPYL6 RPRD1A SENP2 NHP2 DNA2 RTL6 LCK FBXO22 CDK9 RNF8 CCT6A HIP1 VPS28 MDH1 CCNA2 ZMYND11 FAM50A SUV39H1 AARS1 WRAP53 TBX2 SENP7 AKR1A1 RAD54B DHX32 AK1 RPS7 HNRNPC DDX19B ZFP36L1 NSFL1C KMT2C ARRDC3 RPS4X DHX9 IDO1 SRP14 GPA33 SERBP1 EFCAB9 ZNF451 MCM4 NOS3 PRKD3 PDGFRA VAMP8 EGR1 LPIN1 REL BET1L SLC7A13 CHMP4B RNF4 FES TRIP10 SRM ACTR2 RBL1 FANCM WDR31 LRRC40 STK26 TDP1 ALDH3A1 PGD DNAJA4 CBX5 DNTT AURKB CAMKV NUDT14 PSKH1 GRHL2 HELB HMOX1 HSD17B10 PSMD12 ZNF32 IVL SNRPA1 CHMP7 ZNF790 DUSP10 KDM4C RTRAF RPS16 MYO10 PABPC1L2A NCAPD3 USP18 NUMA1 ABCC10 TNKS2 FOXJ2 FH ABCC9 KLF4 LRRC63 SIRT6 ATN1 SRSF6 G3BP2 LEMD2 TREX1 SUMO3 HIP1R MYF6 FBL TSR1 DARS1 FOXN1 LDHA MAJIN PLCB1 RTN4 NCAPG CCDC43 NFE2L3 SP140L PRKCQ ORC3 DNAJA1 CYLC2 C9orf78 PSMC4 NCBP2 TUBB8 CPNE2 SART3 PDCD6 PTPN23 MPG DDX50 MXD1 TCP1 ARF4 ZNF148 CFL1 PARP2 SLC25A33 C1D STRADA TRIM15 ACLY ARHGAP9 FOXN3 PEPD G3BP1 MT1X MAT2B DNAJC6 CCNB1 UAP1L1 C1orf174 PRX IKZF1 RPAP3 CFTR STAG2 PPP1R17 BRD2 MSH5 SLC25A5 IPO8 CDK11B ATF2 PMS1 EEF1D TERF2 ZNF140 UIMC1 MPZL1 LIG3 KCTD15 PIGN ATP2A2 EIF4B REST RAB5C THOC2 UBE2I CDK5 ORC2 MALT1 PSMA1 GMNN LYPLA1 ELAVL1 RAB7B DEK RRP8 GDAP1L1 MAP3K2 LRATD1 BMP7 DNMT1 VRK1 KAT2A MAP3K1 UTY USF2 PIK3CD RBM8A TDRD10 KDM6B LRIF1 VPS36 CCNQ ARRDC2 FOXR1 ADA2 CSNK1E MYOM2 HSPA4 ARV1 PRPS1L1 MECOM SPA17 DNAJB1 GTF3C3 CTBP1 MYC MYB TEX13A UBXN2B RGS3 CSNK1A1L NHEJ1 KCTD16 BCCIP WDR4 HMGB1 SETSIP TMED10 FBP1 TXNIP GPATCH8 CDK11A NFATC1 YY1 PRKCSH TOP1 SUPT16H PRPSAP2 LTA4H FANCD2 USP22 DAP3 LSM11 MAGOHB MEN1 REPIN1 ECT2 KHSRP LAGE3 TPR SETD1A SAP30BP AMPD1 NME4 RCC2 FUS ENAH RYK KAT2B CHN2 RPL23A RPS11 CSNK1G1 MZF1 CCT8 GATA4 SUN2 KPNA2 MRPS11 TAL1 ABCC3 ZBTB44 RBBP9 SCGB1C1 HSPH1 MEI1 ARPC5 MDC1 SLX4IP MED13 PAXIP1 DQX1 POLR2D C1QBP ARF1 RELA SARS1 DNPH1 HOXA3 MCM5 SUMO1 HGD XRN1 ASF1A PA2G4 REV1 PSMD13 FANCG CRK MIS18BP1 DAW1 BOD1L1 SIRT4 GBE1 PAF1 MACROH2A1 ACTN1 LPIN3 LRR1 PAK5 LARP7 ACOT7 MYOG RALGAPA1 RPS28 SMC6 VPS39 RRM1 CDK14 TPI1 CNOT4 CDCA8 GDAP1 TMEM201 ANAPC7 NIPBL MSH3 IGF2BP3 XRCC2 PIK3C2B RAB38 HNRNPCL1 PCP4 XRCC4 PIGK PRPS1 PRDX3 SMG1 ARHGEF28 SEC61A1 PPP2R1A CLIC1 CBFB PIK3CA FOXJ1 ABCC12 UAP1 STING1 H3C8 ACYP2 AHSA1 H4C8 NLGN4X ELOVL5 DUSP11 CABP2 RAB9B CCNL2 ISYNA1 PIAS4 DNAJB11 PAGE5 EPAS1 HMGN1 TALDO1 ETS2 CABP1 GAK COG3 NFRKB SH3BP1 KIFBP TSG101 NAA10 RPLP2 AP2A2 CPSF6 CCT3 E2F4 H4C15 PPME1 TREX2 PC NUDC PLK1 OCM2 SOX5 UCHL1 ILKAP ANXA4 TWF2 GAPDH CCNC GNE H4C4 NSUN2 NOP10 HMGA2 TMEM109 CRYM TRIM47 PCNT DMC1 PRDM16 DST H4C11 LGALSL PHPT1 RPS23 UPF1 DCX NUDCD2 DNAJA2 ABRAXAS1 TPRKB DDX39B SP1 SIRT5 ANXA8L1 DDX39A DCLRE1C LRRC41 BASP1 ERCC2 IRF1 SMARCC2 VAMP1 IL1RN POLR2E VDR CRYBB1 TUBB4B FOSL2 GPKOW ILF3 AMPD3 POLA1 ELOVL4 CRYGS PDLIM2 TBPL1 MUTYH MACROH2A2 FOXK1 TXNDC17 EVL ARHGAP23 CNPPD1 KLF12 SLC3A2 CAMK1G CDC45 API5 HNMT CERS1 STUB1 TCEA1 POLE3 MYO1C HMGA1 NEXMIF PPP1CC BRMS1L MAPK8 ORC6 KIF13B POC1A TBL1X E2F2 FEN1 CALD1 POLE4 RABGEF1 GMDS NSMCE4A BZW1 RFC2 TERT RBX1 PLCD3 AASS TUBE1 CHTF18 CSTF2 YRDC CLK3 RPS2 RAD51C ENO2 TP53RK MUS81 USP33 DDX5 ATP2B1 KLF1 BDKRB2 EWSR1 CALML4 VAMP4 MED18 TF EPB41L1 MET APEH SLX4 AFAP1L2 HNRNPA1 CORO1B UBTFL1 RINT1 VPS54 TFRC ARID3B PACSIN2 FBH1 FKBP3 RPL19 ANXA5 AASDHPPT HMBOX1 OR2H1 RAD54L ACTR5 DPY30 CHEK1 GSTZ1 BAG3 GPS1 ROCK1 PRDX4 TINF2 POC1B TEP1 SFR1 HLTF TEAD3 SCRN2 SIRT3 SEM1 DYDC1 TSEN54 PSMA8 RECQL5 YWHAB PALM RPL27A CSTF2T TEX13B SORL1 AMPH ACAD10 TRAP1 ORC1 E2F1 NASP SLC25A6 CHTF8 EZH1 ZFP42 WDR5 TRPS1 FANCC POLD2 PPP2CB NT5DC2 TP53 HAGHL DSG2 NR2F2 CDK19 MCCC2 SMC3 LRRIQ4 GTF2B ATRIP RING1 PIK3C2G SEC63 POLR2B ANAPC4 CGGBP1 TDRD12 HSPA1A GATA2 CEP164 FPGS EPHA4 CTC1 KASH5 AZGP1 INCENP CMTR1 REM2 LRRC18 RPS6KB2 DHX38 PHGDH CCNT1 TFIP11 EID3 MLH3 RUVBL2 FOXP2 PI4K2B EIF5A2 RYR2 NAIF1 BRSK2 MTA1 WDR5B HSP90AA1 CREB5 MOV10 GEN1 PIR RPS10 BCL11A RPS10-NUDT3 ELOVL6 SIRT2 NABP2 LASP1 ARHGAP45 YWHAZ TEAD4 KCNS3 BCL7B SETX CDKN1A CTNNB1 RTN3 MSH2 TENM3 ATM TEAD2 AIMP2 GATA3 TOP3B GMIP TNNC2 DNMT3B TOX4 SLC7A9 MACF1 CFAP58 TADA1 RPS4Y1 PPM1D CSRP1 MAP3K3 ALYREF FOSB ROCK2 LGMN U2AF1L4 MSN SGO1 RBKS CDC25A TERB2 PIK3R4 RAB1B FOXJ3 ZC3H18 FOXF2 UBR5 CENPO IVD E2F6 ZNHIT6 DBF4B RAD51AP1 NOC4L DCK CHAMP1 SLC7A6 TAGLN2 UGP2 CTSC TCOF1 EP300 SUPT5H TUBB3 PRMT3 ARHGAP26 SUDS3 VGLL4 DDX1 SYDE1 ACTR8 PLOD2 TMSB4Y RRAGD PIPOX CDK20 ISG20 SLC6A12 HNF4A PIAS1 CDK15 LCP2 RAD9A PCNP ATAD5 SOAT1 FANCL SYDE2 ACTR3B RPL10 NVL DNAJC9 FKBP6 CSNK1A1 KHDRBS1 XRN2 TRAPPC2 RAB9A SMARCAL1 WIPI2 MACROD2 IFRD2 PCK1 CCT4 CSNK1G2 MED13L PLCG2 THOC3 HDAC1 ZBTB9 S100P FOXP1 PTMA SNCG CCT5 RUVBL1 ELP1 E2F5 LRCH2 PKM PPP2R1B GTF2A1 FOXK2 TCHHL1 ABCD1 EME1 CALM3 DTYMK FOXP3 MOV10L1 WDR82 HP1BP3 KLF15 MCM2 MRPL49 DHX34 PSAT1 ATRX TSSC4 NR2F1 ACY1 ITGAX AARS2 SCYL1 FOXO1 RRAGB RPS20 NSMCE3 NANS ZNF281 UBE2M PAX8 HHAT ANOS1 SLC7A10 NDOR1 PABPC1L2B ABCF1 TUBB2A SP100 RPS4Y2 CDK8 YTHDF2 PASK HAAO H3C4 STN1 AKAP8 GLDC PDCD2 FOXN4 ARHGAP21 PSMD5 MSH4 HLCS IDH3A PAPSS1 PTPRG BCAP31 POLDIP3 RPL10A SET TLN2 NAA11 EIF4H XRCC1 FRG1 LANCL2 RFC4 RPL27 DLG2 SP110 PAK4 TCF7L2 MBD3 NAA30 NR1H3 PIF1 BABAM1 DDX24 DOK2 SRC SUN1 ARRDC1 RTCB SMG5 TRIM16 KIF4A NR2F6 TELO2 MECP2 TRAPPC2B MCM3 CTAG1B TFAP2A TEX2 NR2C2 H2BC3 H2AX RPL21 RMI1 SKP1 PABIR1 RPA2 RBM33 RIF1 RAD52 RAB7A TFAP2B MARF1 HMGN5 C12orf43 PPM1E BNIP1 SAE1 FAAP100 RELB FXN POLR1E CABP4 PRPF19 CEBPA PAFAH1B3 CALM1 CPSF4 GPATCH1 SIMC1 SUV39H2 PNCK ATR DDX23 CCDC137 RAD21L1 ATF1 TDRD5 AARSD1 TSPY4 MAZ APPL2 KMT5B ZC3H13 LEMD3 ISCA2 PLCB2 FOXD4 PRMT5 CKB ABCC2 ILF2 SLC7A11 ELOVL1 RAD23B WRN GPR52 MCM7 MAP3K5 EEFSEC NR2C1 DHX8 SYNE1 PRMT2 DOC2B SLC25A19 SNRPB YWHAG ETV4 ATP5F1A NOL12 ANP32E ORC5 RAB32 ZCCHC7 HIF1A LIG1 STX10 RNF2 ARL4C EIF5 ATP5PO NELFB ST6GAL1 RPS15A JSRP1 LRWD1 NFX1 DHX16 HAT1 TSPY2 ARID3A VPS18 SMARCE1 ARHGAP10 PMS2 MCPH1 CSTF3 POLR1C MYH9 UBE2D3 HDGF CDK16 LRCH1 PYCR3 ACP1 PDXK POLE TUBB6 EIF4A1 ARF3 H3-3A PAGE2 PRKAR2A MAPK3 CBX1 H2BC1 MAP2K7 TDRD1 SH3GL2 DNAJC8 RPS27A CAMK1D FAM131B ATAD2B DMPK BET1 TMSB10 GABRB3 ZSWIM7 NOP9 IGF2BP2 RPA3 H2AC1 YES1 SPO11 MAPK15 PEBP1 FOXO6 HHATL PIAS2 EFCAB7 GRPEL1 NXNL1 GNMT PRPF31 NOSIP FOXL2 KMT2D DIP2C RPS21 TNIP2 RAD50 ESRRA EIF2AK4 TTBK1 KLF8 TGFBRAP1 KMT5C TEAD1 APAF1 AIPL1 MYOCD INO80C LGALS1 ETS1 NSMCE1 SOCS1 USP15 BRCA2 WT1 SLC7A8 DHDDS PRDX1 SF3B4 PPM1N PSMA7 MED31 PGS1 RRAGC COCH SMCHD1 SMAD3 BUD23 PSMC3 LSM8 PSPH RECQL PACSIN1 ATF6 SNRPD3 MT3 PLCZ1 PTGES3L-AARSD1 CCDC9 AVPR1B LMNB1 CAMK2A TRIM28 SYK RAD21 OSBPL9 ZC3HAV1L H3C6 MAPK12 TBCA PSMD6 UFSP2 PPP1R1B ERCC5 FABP2 TNKS MYCN SMG7 BUB3 H3C1 TOP2A IRS4 PLCD1 DOCK2 FARSA TSPY10 POLR2G DCTN2 USP7 ACTB ERCC1 POLR1B AHCY NCBP2L ACD ZSCAN4 BIN2 CCT7 BANP SPHK2 ABCC1 HDAC9 PTPN5 PIN1 DPP3 RAP1A AKR1B10 CARS1 PKIB RBL2 H3C10 PARK7 ADISSP CCDC32 TNPO2 RFC5 CSNK2A2 H4C1 MRE11 PLCB3 CHD7 UPF2 XAGE2 PACSIN3 GINS3 PROSER2 HUS1 TFE3 TCF7 RNF222 RPL31 DOT1L
Column: medi-104-e42211-s001.xlsx-Sheet1-AAR2

Genes (23): STIP1 CFL1 EIF5A2 ADA HMGA2 VAMP1 MAD1L1 PASK PLOD2 RRAS2 MET LCK PITX1 ZFP42 LDHA IGF2BP2 CTTN FOXL2 LGALS1 MEI1 CD7 ANXA5 PRPS1
Column: medi-104-e42211-s002.xlsx-Sheet1-RYR2

Paper: PMC12014034
